Paper: PMC6610916
Gene lists read by software from the paper's tables and supplementary files (Rummagene). Names were converted to human gene symbols, whatever the organism studied; row order is not kept.

Column: 12881_2019_Article_851.nxml--GENE
Caption: Homozygous variants in ARL6IP**1**  List of variants potentially acting as genetic modifiersNCKAP1HEY1PABPC1ADCK5ARMC4WNK1GXYLT1HYDINRBMXMCF2
Genes (10): ADCK5, GXYLT1, HEY1, HYDIN, MCF2, NCKAP1, ODAD2, PABPC1, RBMX, WNK1
